Paper: PMC10148110 (part 3 of 3)
Gene lists read by software from the paper's tables and supplementary files (Rummagene). Names were converted to human gene symbols, whatever the organism studied; row order is not kept.

Column: mmc3.xlsx-SPOCTOPUS-Genes_found_in_Spoctopus_and_in_threshold
Caption: Multimedia component 3
Genes (5): FN1, MYL6B, PRDX4, PSMB6, TXNDC12

Column: mmc3.xlsx-SecretomeP-Genes
Caption: Multimedia component 3
Genes (31): ATP5F1A, CNN2, EWSR1, FN1, H2AC11, H2AC20, H2AC25, H2AC4, H2AC6, H2AC7, H2AJ, H2AX, H2AZ2, KRT8, LSM3, MYL6B, NUCKS1, PEA15, PRDX4, PSMB6, RPS15, SEPTIN11, SEPTIN6, SEPTIN7, SEPTIN8, SFN, TXN, TXNDC12, YWHAB, YWHAG, YWHAH
